Paper: PMC8709578 (part 1 of 7)
Source: Rummagene, which extracts columns of genes from supplementary tables. Genes are given as human symbols even where the study used another organism, and not in the table's order.

Column: elife-69843-supp2.xlsx-WT_Ctr-Nearest_Ensembl
Caption: unstimulated cells and after 30 or 60 min of E2 treatment is presented in **Supplementary file 2**  Summary tables of ChIP-seq results: characteristics of ERα binding in wild-type, HSF1-proficient (MIX), and HSF1-deficient (KO#2) MCF7 cells, untreated (Ctr) and after E2 stimulation
Genes (752): AACS ABAT ABCA12 ABCC1 ABCC6 ABCC8 ABCD2 ABCG1 ABLIM2 ACTL8 ACTR3B ADA ADAM12 ADAMTS2 ADAMTS6 ADARB1 ADARB2 ADAT2 ADCY1 ADCY4 ADCY5 ADCY9 ADCYAP1 ADGRA1 ADGRB1 ADRA2C ADRM1 AFF3 AGFG1 AGTR2 AIF1L AIP AKAP1 ALDH16A1 ALDH4A1 ALLC AMN ANKS1B ANO1 ANXA13 AP3B2 AQP8 ARFGEF2 ARHGAP27 ARHGEF16 ARHGEF26 ARL17A ARL6IP1 ARMC2 ARMC8 ARMH1 ARNT2 ART1 ASAP2 ASB7 ASNS ASS1 ATG13 ATP13A5 ATP2B2 ATP2B4 ATP2C2 ATP5ME ATP6AP2 ATP6V0A2 ATP8B4 ATP9A ATRNL1 ATXN7L1 AURKAIP1 BAMBI BARHL1 BBS4 BCL6B BCO1 BDH1 BHLHE23 BLTP2 BPIFB4 BPTF BRPF1 C11orf24 C17orf67 C1QTNF6 C20orf204 C21orf58 C5AR2 CABLES2 CACNA1A CACNB4 CALCR CAMTA1 CAPN11 CAPN12 CASZ1 CBFA2T3 CCDC92 CD276 CD47 CDCA7 CDH18 CDH4 CDH9 CDK20 CDK6 CDRT15L2 CDYL2 CELSR2 CEP170B CEP19 CEP44 CEP89 CHAC2 CHP2 CHRAC1 CHSY1 CIMIP1 CISH CLMN CLSTN2 CLVS2 CLXN CMSS1 CNBD1 CNTRL COG7 COL15A1 COL20A1 COL27A1 COL5A1 COL6A2 COL9A3 COMMD10 COP1 COQ8B CORO1C CORO2B COTL1 COX4I1 CPED1 CPLX2 CPM CPT1C CR1 CREBL2 CROCC CSAD CSMD3 CTDP1 CTSD CUEDC1 CUL4A CUX1 CWC22 CWH43 DAB2IP DAP DCBLD2 DCLRE1A DGAT1 DGKI DHCR7 DIP2C DIPK2A DLGAP1 DNAH11 DNAH17 DPEP1 DPH7 DRC7 DRD1 DRD5 DROSHA DSCAML1 DUSP26 DUSP5 DYSF E2F6 EAPP EDAR EEF1A2 EEF2K EEF2KMT EEIG1 EFCC1 EFHB EFHD2 EGFL7 EIPR1 ELF4 ELFN1 ELN EML1 ENTPD2 EPB41L4B EPHA3 EPHA6 EPPK1 EPS15L1 EPS8L3 ERICH2 ESR1 ESRP1 ETFA EVPLL EXOC3L4 EXOSC8 FADD FAM110C FAM135B FAM151A FAM153A FAM168A FAM171B FAM178B FAM209B FAM20C FAM222A FAM78A FASN FBH1 FBLN2 FBN2 FBRSL1 FBXW11 FERRY3 FFAR4 FGD3 FGF18 FKBP4 FLT4 FOS FOSL2 FOXI2 FOXN3 FRMD4B FRYL FTCD GABBR2 GABRP GALNT13 GALNT4 GALNT9 GARS1 GATA3 GATA5 GCLC GLDN GLRX3 GNAI1 GNAS GOSR2 GPA33 GPIHBP1 GPR39 GPR68 GPRIN1 GREB1 GRIP1 GSE1 GSG1L H2AC21 H4C12 HAS2 HECTD4 HELZ HIVEP1 HMCN2 HNF1A HNF4A HNMT HOMER3 HPCAL1 HRNR HS3ST3B1 HS3ST4 HS6ST1 HSD11B1L HSD17B3 HSD3B1 HSH2D HSP90AB1 IER3 IGFBP4 IL12RB1 IL15RA IL21R IL37 IMPG2 INF2 INHBB INSIG1 INSM1 INSYN1 IQSEC1 IRX2 IST1 IWS1 JARID2 JPH3 KALRN KANK1 KAT14 KCNA2 KCNF1 KCNH8 KCNJ12 KCNJ15 KCNJ18 KCNJ3 KCNK9 KCNQ2 KCTD15 KCTD3 KDM2B KDM3A KDM8 KIAA0513 KIAA0586 KIAA2013 KIF12 KIF14 KIF26A KIF26B KIF5B KLC3 KLF4 KLF6 KLHDC4 KLK12 KNDC1 KRABD5 KREMEN1 KRT19 KRT3 KRT8 KRTAP5-11 KSR2 LAMA5 LAP3 LARP1 LARP4B LCN12 LDAF1 LDLRAD4 LFNG LGI4 LGMN LIMK1 LIMK2 LINGO1 LMF1 LNPEP LPIN3 LRATD2 LRP5 LRRC27 LRRC37A3 LRRC3B LRRC74A LRRN2 LRSAM1 LSM14B LUZP2 LY6D MAEA MAF MALRD1 MARCHF10 MARVELD3 MASP2 MBTPS1 MC1R MC5R MCFD2 MCM7 MCRS1 MDH1 MECOM MED13L MED9 MEIS3 MEPCE METRNL MGAT1 MICAL3 MICALL2 MINAR1 MINDY4 MISP MKLN1 MLC1 MLPH MMEL1 MMP17 MMP8 MN1 MORC3 MPC1 MPPED2 MREG MRGPRF MSRA MSX2 MTERF1 MTURN MUC20 MUC4 MXD4 MYB MYCBPAP MYEOV MYH14 MYNN MYO1H MYO7A MYO7B MYOF N4BP3 NAIF1 NAT9 NATD1 NBEA NBPF3 NCALD NCAM2 NECAB2 NECTIN4 NEDD9 NEURL1B NGEF NLRC3 NLRP1 NOC4L NOL11 NOS1 NOTCH2 NOXRED1 NPIPB5 NPTX1 NPTX2 NR2F2 NRG2 NRIP1 NRP1 NRSN1 NTN5 NTNG1 NUCB1 NUCKS1 NUDT16L1 ODF1 OGA OLFM1 OPTC OR1F1 OSGIN2 OTOF OTUB1 OVOL2 OXA1L PACS2 PAEP PAK2 PAM16 PARD6G PARP16 PAX4 PCGF3 PCSK6 PDE8B PDE9A PDGFA PDIA2 PDPR PDZRN4 PEG10 PERM1 PFKFB3 PHACTR3 PHYKPL PICALM PIGG PIGU PIP5KL1 PITRM1 PKP2 PLA2G1B PLA2G4A PLCG2 PLCZ1 PLEKHG4B PLEKHH1 PLEKHM2 PLK2 PLOD2 PLXNA4 PMEPA1 PNPLA7 PODNL1 PODXL2 POGZ POLG2 POLR2J PPP1R37 PPP2R2C PRCP PREX1 PRKAR1B PRKCE PRKCI PRKCQ PRLR PRSS38 PSMB7 PSMC3 PSTPIP1 PTGIS PTK2 PTPN1 PTPRG PUS1 PXDN QTGAL RAB11FIP4 RAB44 RABGAP1 RAMP3 RARA RASGRP1 RASSF5 RBFOX1 RBPJ RBSN REV1 RGS9 RHPN1 RIC1 RIF1 RIIAD1 RIMBP2 RIN2 RIOX2 RIPK4 RIPOR3 RNASE12 RNF123 RNF6 RNFT2 ROBO1 RPEL1 RPL26L1 RPS15A RPS6 RPTN RPTOR RRAS RSBN1 RSPH1 RSPO1 RSPO4 S100A5 SAMD5 SARDH SBK3 SCAF4 SCGB3A1 SCNN1A SCRIB SDHAF3 SDS SEC14L1 SECISBP2 SEPTIN9 SERF1A SERINC2 SERPINB1 SETD1A SETD9 SFMBT2 SFSWAP SH2B2 SHANK2 SIGLEC12 SIGLEC15 SIRT4 SIRT5 SLC12A2 SLC12A7 SLC19A1 SLC22A12 SLC22A31 SLC2A1 SLC2A10 SLC2A6 SLC31A2 SLC35B4 SLC35F6 SLC38A1 SLC39A13 SLC44A1 SLC45A1 SLC46A2 SLC4A8 SLC5A11 SLC5A9 SLC7A13 SLC9A3 SLC9A9 SLCO3A1 SLURP1 SMARCD2 SMIM10L2B SMIM20 SMOC2 SNN SNX29 SOBP SOHLH2 SOX8 SPATA3 SPDEF SPIRE2 SPNS3 SRL SRRM4 SRSF5 STC2 STK10 STX2 STX8 SURF4 SYCE1 SYN3 SYNPR SYT1 TAF1B TAF4 TAFA5 TATDN2 TBC1D2 TBC1D32 TCF25 TEAD1 TECPR1 TECTA TELO2 TENT5A TERT TET2 TFAP2C TFF1 TFF3 THEM5 TIGD6 TJP1 TLE3 TMC6 TMCO4 TMEM119 TMEM120B TMEM121 TMEM130 TMEM132B TMEM132D TMEM145 TMEM250 TMEM270 TMEM47 TMIGD3 TMPRSS2 TNFAIP2 TNFRSF6B TNIK TNRC18 TOMM40 TOR1B TOX2 TPBG TPD52L1 TPO TRAPPC9 TRIB1 TRIM2 TRIO TRIP11 TRPV4 TSHZ3 TSKU TSLIG3B TSPAN14 TUBB2B TUBB8 TYK2 UBB UBE2I UBE2K UFSP1 UNC5A UPP2 URI1 UROC1 USP29 USP31 UXS1 VAC14 VAMP3 VANGL1 VAPA VAV2 VCX VCX3A VKORC1 VPS35L VRK1 VWA5B1 WASF3 WDR35 WDR45B WDR5 WDR74 WFDC1 WIPF1 WNT11 WWC1 WWOX XBP1 XPA YBEY YWHAQ YWHAZ ZC3H18 ZC3H6 ZC3HAV1 ZDHHC7 ZEB1 ZFAND6 ZFP36L1 ZFP37 ZFP64 ZNF185 ZNF281 ZNF469 ZNF529 ZNF536 ZNF595 ZNF596 ZNF618 ZNF629 ZNF707 ZNF716 ZP3

Column: elife-69843-supp2.xlsx-WT_Ctr-Gene_Name
Genes (818): AACS ABAT ABCA12 ABCC1 ABCC6 ABCC8 ABCD2 ABCG1 ABLIM2 ACTL7B ACTL8 ACTR3B ADA ADAM12 ADAMTS2 ADAMTS6 ADARB1 ADARB2 ADAT2 ADCY1 ADCY4 ADCY5 ADCY9 ADCYAP1 ADGRA1 ADGRB1 ADORA3 ADRA2C ADRM1 AFF3 AGFG1 AGTR2 AIF1L AIP AKAP1 ALDH16A1 ALDH4A1 ALLC AMN ANKRD60 ANKS1B ANO1 ANXA13 AP3B2 AQP8 ARFGEF2 ARHGAP27 ARHGEF16 ARHGEF26 ARL17A ARL6IP1 ARMC2 ARMC8 ARMH1 ARNT2 ART1 ASAP2 ASB7 ASNS ASS1 ATG10 ATG13 ATP13A5 ATP2B2 ATP2B4 ATP2C2 ATP5F1E ATP5ME ATP6AP2 ATP6V0A2 ATP8B4 ATP9A ATRNL1 ATXN7L1 ATXN7L3B AURKAIP1 BAGE4 BAMBI BARHL1 BBS4 BCL6B BCO1 BDH1 BHLHE23 BLACAT1 BLTP2 BPIFB4 BPTF BRPF1 C11orf24 C14orf132 C17orf67 C1QTNF6 C20orf203 C20orf204 C21orf58 C5AR2 C8orf82 CABLES2 CACNA1A CACNB4 CALCR CAMTA1 CAPN11 CAPN12 CASZ1 CBFA2T3 CCDC92 CD180 CD276 CD47 CDCA7 CDH18 CDH4 CDH9 CDK20 CDK6 CDRT15L2 CDYL2 CELSR2 CEP170B CEP19 CEP44 CEP89 CFAP92 CHAC2 CHP2 CHRAC1 CHSY1 CIMIP1 CISH CLMN CLSTN2 CLVS2 CLXN CMSS1 CNBD1 CNTRL COG7 COL15A1 COL20A1 COL27A1 COL5A1 COL6A2 COL9A3 COMMD10 COP1 COQ8B CORO1C CORO2B COTL1 COX4I1 CPED1 CPLX2 CPM CPT1C CR1 CREBL2 CROCC CSAD CSMD3 CTDP1 CTSD CUEDC1 CUL4A CUX1 CWC22 CWH43 CYP2B6 DAB2IP DAP DCBLD2 DCLRE1A DGAT1 DGKI DHCR7 DIP2C DIPK2A DLGAP1 DNAH11 DNAH17 DPEP1 DPH7 DRC7 DRD1 DRD5 DROSHA DSCAML1 DUSP26 DUSP5 DYSF E2F6 EAPP EDAR EEF1A2 EEF2K EEF2KMT EEIG1 EFCC1 EFHB EFHD2 EGFL7 EHD4 EHMT1 EIPR1 ELF4 ELFN1 ELN EML1 ENGASE ENTPD2 EPB41L4B EPHA3 EPHA6 EPPK1 EPS15L1 EPS8L3 ERICH2 ESR1 ESRP1 ETFA EVPLL EXOC3L4 EXOSC8 F2RL3 FADD FAM110C FAM135B FAM151A FAM153A FAM168A FAM171B FAM178B FAM209B FAM20C FAM222A FAM78A FASN FBH1 FBLN2 FBN2 FBRSL1 FBXW11 FERRY3 FFAR4 FGD3 FGF18 FGF3 FIGN FKBP4 FLT4 FOS FOSL2 FOXI2 FOXN3 FRMD4B FRYL FTCD FZD8 GABBR2 GABRP GALNT13 GALNT4 GALNT9 GATA3 GATA5 GCLC GLDN GLRX3 GNAI1 GNAS GOSR2 GPA33 GPIHBP1 GPR39 GPR68 GPRIN1 GRAP GREB1 GRIFIN GRIP1 GSE1 GSG1L H2AC21 H4C12 HAS2 HEBP2 HECTD4 HELZ HIVEP1 HMCN2 HNF1A HNF4A HNMT HOMER3 HPCAL1 HRNR HS3ST3B1 HS3ST4 HS6ST1 HSD11B1L HSD17B3 HSD3B1 HSH2D HSP90AB1 HYDIN IER3 IGFBP4 IL12RB1 IL15RA IL21R IL37 IMPG2 INF2 INHBB INSIG1 INSM1 INSYN1 IQSEC1 IRX2 IST1 IWS1 JARID2 JPH3 KALRN KANK1 KCNA2 KCNB1 KCNF1 KCNH8 KCNJ12 KCNJ15 KCNJ18 KCNJ3 KCNK9 KCNQ2 KCTD15 KCTD3 KDM2B KDM3A KDM8 KIAA0513 KIAA0586 KIAA2013 KIF12 KIF14 KIF26A KIF26B KIF5B KLC3 KLF4 KLF6 KLHDC4 KLHL26 KLK12 KNDC1 KNG1 KRABD5 KREMEN1 KRT19 KRT3 KRT8 KRTAP5-11 KSR2 LAMA5 LAP3 LARP1 LARP4B LCN12 LDAF1 LDLRAD4 LFNG LGI4 LGMN LIMK1 LIMK2 LINGO1 LMF1 LNPEP LPIN3 LRATD2 LRP5 LRPAP1 LRRC27 LRRC37A3 LRRC3B LRRC74A LRRN2 LRSAM1 LSM14B LSM8 LUZP2 LY6D MAEA MAF MALRD1 MAP1LC3B2 MARCHF10 MARVELD3 MASP2 MBTPS1 MC1R MC5R MCFD2 MCM7 MCRS1 MDH1 MECOM MED13L MED9 MEIS3 MEPCE METRNL MGAT1 MICAL3 MICALL2 MINAR1 MINDY4 MISP MKLN1 MLC1 MLPH MMEL1 MMP17 MMP8 MN1 MORC3 MPC1 MPPED2 MREG MRGPRF MRPL30 MRPL53 MSRA MSX2 MTERF1 MTURN MUC2 MUC20 MUC4 MXD4 MYB MYCBPAP MYEOV MYH14 MYNN MYO1H MYO7A MYO7B MYOF N4BP3 NAIF1 NAT9 NATD1 NBEA NBPF3 NCALD NCAM2 NECAB2 NECTIN4 NEDD9 NEURL1B NGEF NLRC3 NLRP1 NOC4L NOL11 NOS1 NOTCH2 NOXRED1 NPBWR2 NPEPL1 NPIPB5 NPTX1 NPTX2 NR2F2 NRARP NRG2 NRIP1 NRP1 NRSN1 NTN5 NTNG1 NUCB1 NUCKS1 NUDT16L1 ODF1 OGA OLFM1 ONECUT3 OPTC OR1F1 OSGIN2 OTOF OTUB1 OTULINL OTX2 OVOL2 OXA1L PACS2 PAEP PAK2 PAM16 PARD6G PARP16 PAX4 PCGF3 PCSK6 PDE12 PDE8B PDE9A PDGFA PDIA2 PDPR PDZRN4 PEG10 PERM1 PFKFB3 PHACTR3 PHYKPL PICALM PIGG PIGU PIP5KL1 PITRM1 PKP2 PLA2G1B PLA2G4A PLCG2 PLCZ1 PLEKHG4B PLEKHH1 PLEKHM2 PLK2 PLOD2 PLXNA4 PMEPA1 PNPLA7 PODNL1 PODXL2 POGZ POLG2 POLR2J POLR2J3 PPIAL4C PPIAL4D PPP1R37 PPP2R2C PRCP PREX1 PRKAR1B PRKCE PRKCI PRKCQ PRLR PRR23E PRSS38 PSMB7 PSMC3 PSTPIP1 PTGIS PTK2 PTPN1 PTPRG PUS1 PXDN QTGAL RAB11FIP4 RAB44 RABGAP1 RAMP3 RARA RASGRP1 RASSF5 RBFOX1 RBPJ RBSN REV1 RGS9 RHPN1 RIC1 RIF1 RIIAD1 RIMBP2 RIN2 RIOX2 RIPK4 RIPOR3 RNASE12 RNF123 RNF223 RNF6 RNFT2 ROBO1 RPEL1 RPL26L1 RPS15A RPS6 RPTN RPTOR RRAS RSBN1 RSPH1 RSPO1 RSPO4 RTP3 RXRA S100A5 SAMD5 SARDH SBK3 SCAF4 SCGB1C2 SCGB3A1 SCNN1A SCRIB SDC3 SDHAF3 SDS SEC14L1 SECISBP2 SEPTIN9 SERF1A SERINC2 SERPINB1 SETD1A SETD9 SFMBT2 SFSWAP SH2B2 SH2D7 SH3TC2 SHANK2 SIGLEC12 SIGLEC15 SIRT4 SIRT5 SLC12A2 SLC12A7 SLC19A1 SLC22A12 SLC22A31 SLC2A1 SLC2A10 SLC2A6 SLC31A2 SLC35B4 SLC35F6 SLC38A1 SLC39A13 SLC44A1 SLC45A1 SLC46A2 SLC4A8 SLC5A11 SLC5A9 SLC6A11 SLC7A13 SLC9A3 SLC9A9 SLCO3A1 SLURP1 SMARCD2 SMARCE1 SMIM10L2B SMIM20 SMIM23 SMOC2 SNN SNX29 SOBP SOHLH2 SOX8 SPATA3 SPDEF SPIRE2 SPNS3 SPTSSB SRL SRRM4 SRSF5 SSTR5 STC2 STEAP4 STK10 STX2 STX8 SURF4 SYCE1 SYN3 SYNE3 SYNPR SYT1 TAF1B TAF4 TAFA5 TATDN2 TBC1D2 TBC1D32 TCF25 TEAD1 TECPR1 TECTA TELO2 TENT5A TERT TET2 TFAP2C TFF1 TFF3 THBS1 THEM5 TIGD6 TIMM22 TIMMDC1 TJP1 TLE3 TMC6 TMCO4 TMEM119 TMEM120B TMEM121 TMEM130 TMEM132B TMEM132D TMEM145 TMEM179 TMEM238 TMEM250 TMEM270 TMEM47 TMPRSS2 TNFAIP2 TNFRSF6B TNIK TNRC18 TOMM40 TOR1B TOX2 TPBG TPD52L1 TPO TRAPPC9 TRIB1 TRIM2 TRIO TRIP11 TRPV4 TSHZ3 TSKU TSLIG3B TSPAN14 TUBB2B TUBB8 TYK2 UBB UBE2I UBE2K UFSP1 UNC5A UNCX UPP2 URAD URI1 UROC1 USP29 USP31 UXS1 VAC14 VAMP3 VANGL1 VAPA VAV2 VCX VCX3A VKORC1 VPS35L VRK1 VWA5B1 WASF3 WDR35 WDR45B WDR5 WDR74 WFDC1 WIPF1 WNT11 WNT7A WWC1 WWOX XBP1 XPA YBEY YIF1B YWHAQ YWHAZ ZC3H18 ZC3H6 ZC3HAV1 ZDHHC7 ZEB1 ZFAND6 ZFHX3 ZFP36L1 ZFP37 ZFP64 ZNF185 ZNF281 ZNF469 ZNF529 ZNF536 ZNF595 ZNF596 ZNF618 ZNF629 ZNF707 ZNF716 ZP3

Column: elife-69843-supp2.xlsx-MIX_Ctr-Nearest_Ensembl
Genes (1358): AACS ABCA5 ABCC1 ABCC6 ABCG1 ABI3BP ABLIM2 ABR ACKR3 ACSF3 ACTL6A ACTL8 ACTL9 ACTN1 ACTR3B ACVR1 ADAM12 ADAM29 ADAMTS17 ADAMTS2 ADAMTS7 ADAR ADARB1 ADARB2 ADAT2 ADCY1 ADCY2 ADCY9 ADCYAP1 ADGRA1 ADGRB1 ADGRE3 ADNP ADRA2C ADRM1 AFAP1L2 AFG2A AGAP1 AGPAT3 AKAP1 AKAP17A AKNA AKR1B15 AKR1C4 ALDH16A1 ALDH4A1 ALDH8A1 ALDOA ALG2 ALK ALKAL2 ALKBH4 ALKBH5 ALLC ALPK3 AMN ANAPC5 ANG ANKFN1 ANKFY1 ANKMY1 ANKRD24 ANKRD30A ANKRD30BL ANKRD33B ANKRD46 ANO1 ANO4 ANXA1 ANXA13 AOC1 AP1S2 AP3D1 AP5M1 APRT ARG1 ARHGAP17 ARHGAP21 ARHGAP22 ARHGAP25 ARHGAP27 ARHGAP39 ARHGAP40 ARHGAP5 ARHGEF16 ARL17A ARL6IP1 ARMC2 ARMC8 ARNT2 ARRDC1 ARRDC3 ARSG ART1 ASAP2 ASB7 ASCC3 ASMTL ASNS ASS1 ASTE1 ATG13 ATG16L1 ATP11A ATP2B2 ATP2B4 ATP2C2 ATP5MC1 ATP5ME ATP6V1C1 ATP8A2 ATP9A ATRAID ATRNL1 ATXN1 ATXN7L1 AURKAIP1 AXL AZIN1 B3GALNT1 B3GNT6 BACH2 BARHL1 BCL11B BCO1 BDH1 BDKRB2 BEGAIN BEST2 BFSP1 BHLHE23 BICRA BIN3 BMPR2 BMS1 BOLA2B BPI BPIFB4 BRPF1 BSX BTRC BUB3 C11orf24 C14orf180 C17orf67 C19orf12 C19orf81 C1orf141 C21orf58 C7orf33 C8orf33 C8orf89 C9orf57 CAB39 CABLES2 CABP2 CACNA1A CACNA1E CACNA1I CACNA1S CACNG3 CADPS CALB1 CALB2 CALML5 CAMK1G CAMTA1 CAMTA2 CAPN5 CARMIL1 CASQ2 CASZ1 CBFA2T3 CBS CC2D1B CCDC102B CCDC182 CCDC188 CCDC59 CCDC71L CCDC74A CCDC92 CCN5 CCNE1 CCNL1 CCR3 CCT8L2 CD160 CD248 CD37 CD5 CD74 CDC25B CDC42EP1 CDC42EP2 CDH13 CDH18 CDH4 CDH9 CDK5RAP3 CDRT15L2 CDYL2 CEACAM21 CELF6 CELSR1 CELSR2 CEP135 CEP164 CEP170B CEP19 CERS4 CERS6 CFAP418 CFAP61 CFH CFL2 CHD5 CHRAC1 CHRD CHRNA4 CHRNB4 CHST11 CHST8 CHSY1 CHTF8 CIITA CIMIP1 CLDN14 CLDN18 CLDN19 CLEC11A CLEC2A CLIC1 CLMN CLPTM1L CLXN CMKLR1 CMTM6 CMTR2 CNBD1 CNOT2 CNOT6L CNOT8 CNTN2 CNTN6 CNTNAP2 CNTNAP5 COG2 COG6 COL15A1 COL20A1 COL22A1 COL23A1 COL27A1 COL5A1 COL5A3 COL6A2 COL6A3 COMMD5 COMP COQ8A CORO2B COX4I1 COX6A1 COXFA4 CPAMD8 CPM CPNE8 CPNE9 CPT1C CPZ CRACDL CREB5 CREBL2 CROCC CRX CRY1 CSDC2 CST7 CTCFL CTDP1 CTDSP1 CTDSP2 CTNND2 CTNS CUL2 CUL4A CUX1 CWH43 CYBC1 CYP11B2 CYP2E1 CYP4F3 CYP4F8 CYRIA D2HGDH DAAM1 DAGLA DAOA DBN1 DCAF4L2 DCLRE1A DCSTAMP DDX18 DDX51 DEFB116 DENND2D DGKG DGKZ DHCR24 DHCR7 DICER1 DIO3 DIP2C DISP3 DLEC1 DLGAP1 DLGAP4 DMD DMRT2 DNAH17 DNAJB8 DNAJC13 DOCK2 DPEP1 DPH7 DPP10 DPP6 DPP8 DPY19L1 DPY19L4 DPYSL2 DRC11L DRC7 DRD1 DROSHA DSCAML1 DUSP1 DUSP26 DUSP5 DUSP8 DYNLRB2 DYRK1A DYSF E2F6 E2F7 EAPP EBAG9 ECE1 ECM1 EDC4 EDEM1 EDF1 EDN2 EDN3 EEF1A2 EEF2K EEF2KMT EFCAB11 EFCC1 EFR3A EGLN3 EHD2 EHMT1 EIF4A2 EIPR1 ELF3 ELFN1 ELN EMILIN3 EML1 EMP2 ENO3 ENTPD2 EPAS1 EPHA2 EPHA6 EPHA7 EPHB3 EPPIN-WFDC6 EPPK1 EPX ERCC6L2 ERF ESR1 ESRRB ETNPPL EVA1B EXOC3L4 EXOC7 EXOSC8 F2RL1 FA2H FADD FAM120C FAM135B FAM153A FAM168A FAM181A FAM209B FAM222A FAM53A FASN FBH1 FBLN2 FBN2 FBRS FBRSL1 FBXO21 FBXW11 FBXW2 FCGR2A FCRL5 FEM1B FFAR4 FGF12 FGF18 FGF9 FGFR2 FGL2 FHOD3 FIBCD1 FLRT1 FLT4 FMNL3 FOLH1 FOXC1 FOXI2 FOXL1 FOXN3 FRG2C FRMD1 FRMD4B FRS2 FSCN2 FTMT FXYD3 FXYD7 GABBR2 GABRP GALNT15 GALNT17 GALNT9 GALP GAREM2 GARIN6 GARS1 GAS6 GATA3 GATA5 GATA6 GATAD2A GATD3 GBE1 GCNT1 GFPT2 GFY GGA3 GGCT GHRHR GLB1L2 GLDN GLI2 GLRX3 GMCL1 GMEB2 GMPS GNA12 GNAI1 GNAS GOLPH3L GOSR2 GP2 GPAT2 GPBP1 GPD1L GPIHBP1 GPM6A GPR17 GPR39 GPR68 GRAMD4 GRB10 GRHL2 GRHL3 GRIK3 GRIN2A GRIP1 GRK2 GRK3 GSE1 GSG1L GTF2A1 GTF3C5 GVQW3 H2AC15 H2AC21 H2BC5 H3-3B H4C2 HAO1 HAS1 HAS2 HBM HDC HECTD1 HECTD4 HELZ HEMK1 HHIPL1 HHLA1 HINT1 HK3 HMCN1 HMCN2 HMGCS2 HNF1A HNRNPAB HOMER3 HPCAL1 HS3ST2 HS3ST4 HS6ST1 HSD11B1L HSD17B3 HSH2D HTRA3 ICA1 IGFBP4 IGFN1 IGSF5 IKBKE IL12RB1 IL15RA IL1RAPL2 IL7 IMP3 INF2 INHBB INMT INPP5A INSIG1 INSIG2 INSM1 INTS2 IPO5 IQGAP2 IQSEC1 IQSEC3 IRF4 IRX1 IRX2 IRX6 ISYNA1 ITGAX ITGB1 ITPR3 IWS1 JOSD2 JPH2 JPH3 JRK KANK1 KANK4 KANSL3 KARS1 KAT14 KATNAL1 KATNB1 KAZN KCNA2 KCNC3 KCNF1 KCNG1 KCNH6 KCNH7 KCNH8 KCNJ15 KCNJ18 KCNK9 KCNQ2 KCNT1 KCNV1 KCTD15 KDM2B KDM4B KDM8 KHDRBS3 KIAA0040 KIAA0586 KIAA2013 KIF12 KIF14 KIF26A KIF2B KIF5B KIFC2 KLF4 KLHDC4 KLHDC7A KLHL38 KLK1 KLK10 KLK5 KMT2C KNDC1 KRABD3 KREMEN1 KRI1 KRT14 KRT39 KRT8 KRT80 KRTAP5-11 KRTDAP KSR2 LACTB LAMA5 LAMB4 LARP1 LCN12 LCP1 LDLRAD4 LFNG LGMN LHCGR LHPP LHX2 LILRA4 LIMK1 LKAAEAR1 LMBR1 LMF1 LMOD2 LMTK3 LMX1B LOC102724652 LORICRIN LOXHD1 LRATD2 LRIG3 LRP12 LRP1B LRP5 LRP8 LRRC27 LRRC37A3 LRRCC1 LRRK1 LRSAM1 LSM14A LSM14B LY6D LYRM1 LYZL1 LYZL2 MAB21L4 MAEA MAF MAGEF1 MAL2 MAN1A1 MAN2B2 MAPRE2 MARCHF1 MARCHF10 MARVELD3 MASP2 MATN2 MAZ MBNL1 MBTPS1 MC1R MC5R MCFD2 MCHR2 MCM5 MDGA2 ME3 MED15 MED16 MED27 MED9 MEF2A MEIS3 MEP1A MEP1B MEPCE METAP2 METRNL METTL2A MEX3D MGAT1 MGLL MICAL3 MICALL2 MINAR1 MINDY4 MINK1 MIPOL1 MIS18BP1 MKLN1 MKS1 MLC1 MLPH MMEL1 MMP25 MN1 MORC3 MPHOSPH6 MPO MRC2 MRGPRF MROH5 MRPL28 MRPL47 MRPS18A MSH2 MSI2 MSX2 MTDH MTERF1 MTRR MUC12 MUC17 MUC20 MUC3A MUC4 MUC5B MUC6 MVK MXD4 MYBPC2 MYBPC3 MYEOV MYH11 MYLIP MYO18B MYO1G MYO1H MYO7A MYO7B MYOM3 MYRIP MYT1L N4BP3 NAA35 NAGK NATD1 NBN NCALD NCAM2 NCS1 NDRG1 NDUFAF8 NDUFC2 NDUFS8 NECAB2 NECTIN1 NEDD1 NEDD9 NELL2 NEO1 NFASC NFATC2 NGEF NHP2 NIBAN2 NID1 NINL NLRC3 NLRP1 NNAT NOC4L NOG NOL11 NOS1 NOS3 NOTCH1 NOTCH2 NPIPA7 NPSR1 NPTX1 NPTX2 NR4A1 NR5A2 NR6A1 NRCAM NRGN NRSN1 NRXN1 NRXN3 NSG2 NSMCE2 NSMCE3 NSUN5 NTAN1 NTAQ1 NTF3 NTMT1 NTN5 NTNG1 NTRK3 NUBP1 NUCB1 NUCKS1 NUP210 NUP42 NUTM2G NXN OAZ2 ODF1 OLFM1 OLFM2 OLFML3 ONECUT1 OPCML OPTC OR11H1 OR11H12 OR11H4 OR13C8 OR1F1 OR1N1 OR2AT4 OR2V2 OR6S1 OSGIN2 OTOF OTOP1 OTUB1 OTUD3 OVOL2 P3H2 P4HA3 PAEP PAK1 PAM16 PANX2 PARD6G PARP12 PARP16 PARP9 PATJ PAX4 PBX4 PCGF3 PCNX1 PCP4 PCSK6 PDE10A PDE1A PDE4D PDE4DIP PDE6B PDE9A PDGFA PDIA2 PEBP1 PERM1 PFKFB3 PFKL PGAP6 PHACTR3 PHF2 PHYKPL PI16 PIAS4 PICALM PIEZO1 PIGG PIGU PIK3IP1 PIP5KL1 PIRT PITPNC1 PITPNM1 PITRM1 PKD1L2 PKHD1 PKIG PKP1 PLA2G10 PLA2G2D PLAAT5 PLAUR PLBD2 PLCG2 PLCL1 PLCL2 PLEC PLEK2 PLEKHG4B PLEKHM2 PLEKHO1 PLPP4 PLXNA1 PLXNA4 PLXNC1 PMEPA1 PNPLA7 POC1B POC5 POGZ POLD3 POLG2 POLM POLR2A POLR2J POLR2K POMT1 PPFIA4 PPP1R13B PPP1R37 PPP2R2C PPP2R5C PPP5C PRELID2 PREX1 PRG4 PRKAG2 PRKCB PRKCQ PRKCZ PRKX PRLR PRPF18 PRPF3 PSAP PSAT1 PSMA4 PSMB7 PSMC3 PSMD14 PSTPIP1 PTGIS PTGS1 PTK2 PTP4A3 PTPN1 PTPN3 PTPN4 PTPRE PTPRG PTPRZ1 PTRH2 PUS1 PXDN PXT1 QPCT QSOX1 QTGAL RAB44 RABAC1 RAC1 RAD23B RANBP17 RAP1GAP RAPGEF4 RARA RASA4B RASEF RAX2 RBFOX1 RBM38 RBSN REG3A REPIN1 RETNLB RETREG1 RFX2 RGMB RGS10 RGS2 RGS3 RGS9 RHPN1 RIMBP2 RIMS1 RIN2 RIOX2 RIPK4 RIPOR3 RMND5B RNF130 RNF213 RNF4 RNF40 RNFT2 RPEL1 RPL22L1 RPL26 RPL41 RPLP1 RPS15A RPS21 RPS29 RPS6 RPS9 RPTN RPTOR RRAS RSBN1 RSPH1 RSPO4 RUBCN RUFY2 RUNX1 RUNX1T1 RUNX2 RYR1 S100A2 SACK1E SARDH SART1 SATB2 SBK3 SCAF11 SCAF4 SCAMP2 SCARA5 SCARB1 SCGB3A1 SCIMP SCN2B SCRN1 SDK1 SDK2 SDS SEC14L1 SEC23A SECISBP2 SEMA3E SEMA6B SENP8 SEPTIN9 SERINC2 SERPINA12 SERPINB1 SERPINE1 SERPING1 SETD1A SETDB1 SEZ6L2 SFMBT2 SFSWAP SGPP1 SH2B2 SH3BGRL2 SHANK2 SHC2 SHOX SHROOM1 SIGLEC12 SIN3B SIRT4 SIRT5 SKIDA1 SLAMF1 SLC12A2 SLC12A7 SLC19A1 SLC1A5 SLC22A12 SLC25A24 SLC26A5 SLC26A9 SLC29A2 SLC2A10 SLC35F3 SLC35H1 SLC38A1 SLC38A8 SLC39A10 SLC39A11 SLC41A3 SLC45A1 SLC45A3 SLC46A2 SLC4A1 SLC4A8 SLC6A19 SLC6A3 SLC71A2 SLC7A8 SLC9C2 SLCO3A1 SLURP1 SMOC2 SNN SNX16 SNX4 SOAT1 SOCS1 SOX13 SOX8 SOX9 SP4 SPATA3 SPATA33 SPI1 SPNS3 SPOPL SPPL2B SPRED2 SPRR2G SPTLC1 SRL SRPRB SRRM4 SRSF5 SRSF7 SSUH2 ST8SIA4 STAB2 STAG1 STAP2 STC2 STIM2 STK10 STK24 STK3 STMN2 STMN3 STPG4 STX2 STX3 STX8 SULF2 SULT2B1 SUMO1 SURF1 SURF4 SVIL SYBU SYCE1 SYCE1L SYCP2 SYN3 SYNE3 SYNJ2 SYNPR SYT2 SYT6 TAC4 TACO1 TAF1B TAF4 TAFA2 TAFA5 TASP1 TATDN2 TBC1D1 TBC1D16 TBC1D2 TBCC TBL2 TBX5 TBXAS1 TCEAL7 TCERG1L TCF20 TCL1B TCP11 TDRKH TEAD1 TECPR1 TEDC2 TELO2 TERT TEX10 TEX47 TEX9 TFAP2C TGFA THBS2 THEM5 THOC1 THOC6 THOC7 TIMM29 TIPARP TJP1 TLE3 TLE4 TLR4 TMBIM6 TMC6 TMCO4 TMEM119 TMEM120B TMEM121 TMEM130 TMEM132B TMEM250 TMEM270 TMEM37 TMEM72 TMEM81 TMEM9 TMPRSS2 TMTC2 TNFAIP2 TNFRSF6B TNFRSF8 TNK1 TNRC18 TNS3 TOMM40 TOPBP1 TOR1A TOR1AIP2 TOR1B TP53TG3 TP53TG3C TPD52L2 TPO TPPP TPSD1 TPTE TRAPPC12 TRAPPC9 TRIB1 TRIB2 TRIM2 TRIM28 TRIM33 TRIM64C TRIO TRIP11 TRPC7 TRPM2 TRPS1 TRPV3 TRPV4 TSHZ2 TSHZ3 TSLIG3B TSNARE1 TSPAN17 TSPAN2 TSPOAP1 TSPYL5 TTC6 TTC8 TUBB2A TUBB2B TUBB8 TUBGCP3 TWIST2 TYK2 UBE2I UBE2K UCK1 UNC5A UNC93B1 UPK1B UPP1 URI1 UROC1 USP2 USP29 USP6 UTS2 UTS2R UVSSA UXS1 VAC14 VAMP3 VAPA VAPB VAV2 VCAN VCX VCX3A VCX3B VIP VIPR2 VPS35L VRK1 VSTM2B VSX1 VWA3A VWA5B1 VWC2L WBP4 WDR35 WDR37 WDR4 WDR45B WDR5 WDR72 WDR74 WDR75 WDSUB1 WFDC1 WIZ WNT11 WSCD1 WTAP WWOX WWP1 XCL1 XXYLT1 XYLT1 XYLT2 YBEY YPEL3 YWHAQ YWHAZ ZAN ZAP70 ZAR1L ZBBX ZBED1 ZBED2 ZBP1 ZBTB10 ZBTB7B ZBTB9 ZC3H12A ZC3H18 ZC3H6 ZDHHC11 ZDHHC7 ZFAND6 ZFP36L1 ZFP37 ZFP64 ZFYVE1 ZG16B ZHX2 ZMYND11 ZNF185 ZNF229 ZNF408 ZNF414 ZNF423 ZNF469 ZNF486 ZNF516 ZNF536 ZNF572 ZNF574 ZNF595 ZNF596 ZNF618 ZNF652 ZNF706 ZNF707 ZNF716 ZNF768 ZNF831 ZNF92 ZNRF4 ZPBP ZSWIM4 ZZZ3

Column: elife-69843-supp2.xlsx-MIX_Ctr-Gene_Name
Genes (1480): AACS AARD ABCA5 ABCC1 ABCC6 ABCG1 ABI3BP ABLIM2 ABR ACKR3 ACP6 ACSF3 ACTL6A ACTL7B ACTL8 ACTL9 ACTN1 ACTR3B ACVR1 ADAM12 ADAM29 ADAMTS17 ADAMTS2 ADAMTS7 ADAR ADARB1 ADARB2 ADAT2 ADCY1 ADCY2 ADCY9 ADCYAP1 ADGRA1 ADGRB1 ADGRE3 ADNP ADRA2C ADRM1 AFAP1L2 AFG2A AGAP1 AGK AGPAT3 AKAP1 AKAP17A AKNA AKR1B15 AKR1C4 ALDH16A1 ALDH4A1 ALDH8A1 ALDOA ALG2 ALK ALKAL2 ALKBH4 ALKBH5 ALLC ALPK3 AMN ANAPC5 ANG ANKFN1 ANKFY1 ANKMY1 ANKRD24 ANKRD30A ANKRD30BL ANKRD33B ANKRD46 ANKRD60 ANO1 ANO4 ANXA1 ANXA13 AOC1 AP1S2 AP3D1 AP5M1 APRT ARG1 ARHGAP17 ARHGAP21 ARHGAP22 ARHGAP25 ARHGAP27 ARHGAP39 ARHGAP40 ARHGAP5 ARHGEF16 ARL17A ARL6IP1 ARMC2 ARMC8 ARNT2 ARRDC1 ARRDC3 ARSG ART1 ASAP2 ASB7 ASCC3 ASMTL ASNS ASS1 ASTE1 ATG13 ATG16L1 ATP11A ATP2B2 ATP2B4 ATP2C2 ATP5F1E ATP5MC1 ATP5ME ATP6V1C1 ATP8A2 ATP9A ATRAID ATRNL1 ATXN1 ATXN7L1 AURKAIP1 AXL AZIN1 B3GALNT1 B3GNT6 BACH2 BAGE BAGE4 BARHL1 BCL11B BCL9L BCO1 BDH1 BDKRB2 BEGAIN BEST2 BFSP1 BHLHE23 BICRA BIN3 BMPR2 BMS1 BOLA2B BPI BPIFB4 BRPF1 BSX BTRC BUB3 C11orf24 C14orf132 C14orf180 C16orf82 C17orf67 C19orf12 C19orf81 C1orf141 C21orf58 C7orf33 C8orf33 C8orf82 C8orf89 C9orf57 CAB39 CABLES2 CABP2 CACNA1A CACNA1E CACNA1I CACNA1S CACNG3 CADPS CALB1 CALB2 CALML5 CAMK1G CAMTA1 CAMTA2 CAPN5 CARMIL1 CASQ2 CASZ1 CBFA2T3 CBS CBX8 CC2D1B CCDC102B CCDC182 CCDC188 CCDC59 CCDC71L CCDC74A CCDC85C CCDC92 CCL24 CCN4 CCN5 CCNE1 CCNL1 CCR3 CCT8L2 CD160 CD248 CD37 CD5 CD74 CDC25B CDC42EP1 CDC42EP2 CDH13 CDH18 CDH4 CDH9 CDK5RAP3 CDRT15L2 CDYL2 CEACAM21 CELF6 CELSR1 CELSR2 CEP135 CEP164 CEP170B CEP19 CERS4 CERS6 CFAP418 CFAP61 CFH CFL2 CHD5 CHN2 CHRAC1 CHRD CHRNA4 CHRNB4 CHST11 CHST8 CHSY1 CHTF8 CIITA CIMIP1 CLDN14 CLDN18 CLDN19 CLEC11A CLEC2A CLIC1 CLMN CLPTM1L CLXN CMKLR1 CMTM6 CMTR2 CNBD1 CNNM3 CNOT2 CNOT6L CNOT8 CNTN2 CNTN6 CNTNAP2 CNTNAP5 COG2 COG6 COL15A1 COL20A1 COL22A1 COL23A1 COL27A1 COL5A1 COL5A3 COL6A2 COL6A3 COMMD5 COMP COQ8A CORO2B COX4I1 COX6A1 COXFA4 CPAMD8 CPM CPNE8 CPNE9 CPT1C CPZ CRACDL CREB5 CREBL2 CROCC CRX CRY1 CSDC2 CST7 CTCFL CTDP1 CTDSP1 CTDSP2 CTNND2 CTNS CUL2 CUL4A CUX1 CWH43 CYBC1 CYP11B2 CYP2E1 CYP4F3 CYP4F8 CYRIA D2HGDH DAAM1 DAGLA DAOA DBN1 DCAF4L2 DCLRE1A DCSTAMP DDX18 DDX51 DEFB116 DEGS2 DENND2D DGKG DGKZ DHCR24 DHCR7 DICER1 DIO3 DIP2C DISP3 DLEC1 DLGAP1 DLGAP2 DLGAP4 DMD DMRT2 DNAH17 DNAJB8 DNAJC13 DOCK2 DPEP1 DPH7 DPP10 DPP6 DPP8 DPY19L1 DPY19L4 DPYSL2 DRC11L DRC7 DRD1 DROSHA DSCAML1 DTWD1 DUSP1 DUSP26 DUSP5 DUSP8 DYNLL2 DYNLRB2 DYRK1A DYSF E2F6 E2F7 EAPP EBAG9 ECE1 ECM1 EDC4 EDEM1 EDF1 EDN2 EDN3 EEF1A2 EEF2K EEF2KMT EFCAB11 EFCC1 EFR3A EGLN3 EHD2 EHMT1 EIF4A2 EIPR1 ELF3 ELFN1 ELN EMILIN3 EML1 EMP2 ENGASE ENO3 ENTPD2 EPAS1 EPHA2 EPHA6 EPHA7 EPHB3 EPPIN-WFDC6 EPPK1 EPX ERCC6L2 ERF ERVH48-1 ESR1 ESRRB ETNPPL EVA1B EXOC3L4 EXOC7 EXOSC8 F2RL1 FA2H FADD FAM120C FAM135B FAM153A FAM168A FAM181A FAM209B FAM222A FAM53A FARSB FASN FBH1 FBLN2 FBN2 FBRS FBRSL1 FBXO21 FBXO33 FBXW11 FBXW2 FCGR2A FCRL5 FEM1B FFAR4 FGF12 FGF18 FGF3 FGF9 FGFR2 FGL2 FHOD3 FIBCD1 FIGN FITM2 FLRT1 FLT4 FMNL3 FOLH1 FOXC1 FOXI2 FOXL1 FOXN3 FRG2C FRMD1 FRMD4B FRS2 FSCN2 FTMT FXYD3 FXYD7 FZD1 FZD8 GABBR2 GABRP GALNT15 GALNT17 GALNT9 GALP GALR1 GAREM2 GARIN6 GAS6 GATA3 GATA5 GATA6 GATAD2A GATD3 GBE1 GCNT1 GCNT4 GFPT2 GFY GGA3 GGCT GHRHR GINS2 GLB1L2 GLDN GLI2 GLRX3 GMCL1 GMEB2 GMPS GNA12 GNAI1 GNAS GOLGA6C GOLPH3L GOSR2 GP2 GPAT2 GPBP1 GPD1L GPIHBP1 GPM6A GPR139 GPR17 GPR35 GPR39 GPR52 GPR68 GRAMD4 GRAP GRAPL GRB10 GRHL2 GRHL3 GRIFIN GRIK3 GRIN2A GRIP1 GRK2 GRK3 GSE1 GSG1L GTF2A1 GTF3C5 H2AC15 H2AC21 H2BC5 H3-3B H4C2 HAO1 HAS1 HAS2 HBM HDC HECTD1 HECTD4 HELZ HEMK1 HEXIM1 HHIPL1 HHLA1 HINT1 HK3 HMCN1 HMCN2 HMGCS2 HNF1A HNRNPAB HOMER3 HPCAL1 HRK HS3ST2 HS3ST4 HS6ST1 HSD11B1L HSD17B3 HSH2D HTRA3 HYDIN ICA1 ID4 IGFBP4 IGFN1 IGSF5 IKBKE IL12RB1 IL15RA IL1A IL1RAPL2 IL7 IMP3 INF2 INHBB INMT INPP5A INSIG1 INSIG2 INSM1 INTS2 IPO5 IQGAP2 IQSEC1 IQSEC3 IRF4 IRX1 IRX2 IRX6 ISYNA1 ITGAX ITGB1 ITPR3 IWS1 JOSD2 JPH2 JPH3 JRK KANK1 KANK4 KANSL3 KARS1 KATNAL1 KATNB1 KAZN KCNA2 KCNB1 KCNC3 KCNF1 KCNG1 KCNH6 KCNH7 KCNH8 KCNJ15 KCNJ18 KCNK9 KCNQ2 KCNT1 KCNV1 KCTD15 KDM2B KDM4B KDM8 KHDRBS3 KIAA0040 KIAA0586 KIAA1614 KIAA2013 KIF12 KIF14 KIF26A KIF2B KIF5B KIFC2 KITLG KLF4 KLHDC4 KLHDC7A KLHL26 KLHL38 KLK1 KLK10 KLK5 KMT2C KNDC1 KNG1 KNOP1 KRABD3 KREMEN1 KRI1 KRT14 KRT39 KRT8 KRT80 KRTAP5-11 KRTDAP KSR2 LACTB LAMA5 LAMB4 LARP1 LCN12 LCP1 LDLRAD4 LFNG LGMN LHCGR LHPP LHX2 LHX5 LILRA4 LIMK1 LKAAEAR1 LMBR1 LMF1 LMOD2 LMTK3 LMX1B LOC102724652 LOXHD1 LRATD2 LRIG3 LRP12 LRP1B LRP5 LRP8 LRPAP1 LRRC27 LRRC3 LRRC37A3 LRRCC1 LRRK1 LRSAM1 LSM14A LSM14B LY6D LYRM1 LYZL1 LYZL2 MAB21L4 MAEA MAF MAGEF1 MAL2 MAN1A1 MAN2B2 MAP1LC3B2 MAPRE2 MARCHF1 MARCHF10 MARVELD3 MASP2 MATN2 MAZ MBNL1 MBOAT1 MBTPS1 MC1R MC5R MCFD2 MCHR2 MCM5 MDGA2 ME3 MED15 MED16 MED27 MED28 MED9 MEF2A MEIS3 MEP1A MEP1B MEPCE METAP2 METRNL METTL2A MEX3D MGAT1 MGLL MGMT MICAL3 MICALL2 MINAR1 MINDY4 MINK1 MIPOL1 MIS18BP1 MKLN1 MKS1 MLC1 MLPH MLYCD MMEL1 MMP25 MN1 MORC3 MPHOSPH6 MPO MRC2 MRGPRF MROH5 MRPL19 MRPL28 MRPL30 MRPL47 MRPS18A MSH2 MSI2 MSX2 MTDH MTERF1 MTRR MUC12 MUC17 MUC2 MUC20 MUC3A MUC4 MUC5B MUC6 MVK MXD4 MYBPC2 MYBPC3 MYEOV MYH11 MYLIP MYO18B MYO1G MYO1H MYO7A MYO7B MYOM3 MYRIP MYT1L N4BP3 NAA35 NAGK NATD1 NBN NCALD NCAM2 NCS1 NDRG1 NDUFA3 NDUFAF8 NDUFC2 NDUFS8 NECAB2 NECTIN1 NEDD1 NEDD9 NELL2 NEO1 NFASC NFATC2 NGEF NHP2 NIBAN2 NID1 NINL NLRC3 NLRP1 NNAT NOC4L NOG NOL11 NOS1 NOS3 NOTCH1 NOTCH2 NPBWR2 NPEPL1 NPIPA7 NPSR1 NPTX1 NPTX2 NR4A1 NR5A2 NR6A1 NRARP NRCAM NRGN NRSN1 NRXN1 NRXN3 NSG2 NSMCE2 NSMCE3 NSUN5 NTAN1 NTAQ1 NTF3 NTMT1 NTN5 NTNG1 NTRK3 NUBP1 NUCB1 NUCKS1 NUP210 NUP42 NUTM2G NXN OAZ2 ODF1 OLFM1 OLFM2 OLFML3 ONECUT1 ONECUT3 OPCML OPTC OR11H1 OR11H12 OR11H4 OR13C8 OR1F1 OR1N1 OR2AT4 OR2V2 OR6S1 OSGIN2 OTOF OTOP1 OTUB1 OTUD3 OTUD7A OTULINL OVOL2 P2RY1 P2RY2 P3H2 P4HA3 PAEP PAK1 PAM16 PANX2 PARD6G PARP12 PARP16 PARP9 PATJ PAX4 PBX4 PCGF3 PCK1 PCNX1 PCP4 PCSK6 PDE10A PDE1A PDE4D PDE4DIP PDE6B PDE9A PDGFA PDIA2 PEBP1 PERM1 PFKFB3 PFKL PGAP6 PHACTR3 PHF2 PHLDA3 PHYKPL PI16 PIAS4 PICALM PIEZO1 PIGG PIGU PIK3IP1 PIP5KL1 PIRT PITPNC1 PITPNM1 PITRM1 PKD1L2 PKHD1 PKIG PKP1 PLA2G10 PLA2G2D PLAAT5 PLAUR PLBD2 PLCG2 PLCL1 PLCL2 PLEC PLEK2 PLEKHG4B PLEKHM2 PLEKHO1 PLPP4 PLXNA1 PLXNA4 PLXNC1 PMEPA1 PNPLA7 POC1B POC5 POGZ POLD3 POLG2 POLM POLR2A POLR2J POLR2J3 POLR2K POMT1 PPFIA4 PPIAL4D PPP1R13B PPP1R37 PPP2R2C PPP2R5C PPP5C PRELID2 PREX1 PRG4 PRKAG2 PRKCB PRKCQ PRKCZ PRKX PRLR PRPF18 PRPF3 PRR23E PSAP PSAT1 PSMA4 PSMB7 PSMC3 PSMD14 PSTPIP1 PTDSS1 PTGIS PTGS1 PTK2 PTP4A3 PTPN1 PTPN3 PTPN4 PTPRE PTPRG PTPRZ1 PTRH2 PUS1 PXDN PXT1 PYDC1 QPCT QPRT QSOX1 QTGAL RAB44 RABAC1 RAC1 RAD23B RANBP17 RAP1GAP RAP2B RAPGEF4 RARA RASA4B RASEF RAX2 RBFOX1 RBM38 RBSN REG3A REPIN1 RETNLB RETREG1 RFLNA RFX2 RGMB RGS10 RGS2 RGS3 RGS9 RHPN1 RIMBP2 RIMS1 RIN2 RIOX2 RIPK4 RIPOR3 RMND5B RNF130 RNF213 RNF223 RNF4 RNF40 RNFT2 RPEL1 RPL22L1 RPL26 RPL41 RPLP1 RPS12 RPS15A RPS21 RPS29 RPS6 RPS9 RPTN RPTOR RRAS RSBN1 RSPH1 RSPO4 RTP3 RUBCN RUFY2 RUNX1 RUNX1T1 RUNX2 RXRA RYBP RYR1 S100A2 SACK1E SARDH SART1 SATB2 SBK3 SCAF11 SCAF4 SCAMP2 SCARA5 SCARB1 SCGB1C2 SCGB3A1 SCIMP SCN2B SCRN1 SDC3 SDK1 SDK2 SDS SEC14L1 SEC23A SECISBP2 SEMA3E SEMA6B SENP8 SEPTIN9 SERINC2 SERPINA12 SERPINB1 SERPINE1 SERPING1 SETD1A SETDB1 SEZ6L2 SFMBT2 SFSWAP SGPP1 SH2B2 SH3BGRL2 SH3TC2 SHANK2 SHC2 SHH SHOX SHROOM1 SIAH3 SIGLEC12 SIN3B SIRT4 SIRT5 SKIDA1 SLAMF1 SLC12A2 SLC12A7 SLC19A1 SLC1A5 SLC22A12 SLC25A24 SLC26A5 SLC26A9 SLC29A2 SLC2A10 SLC2A12 SLC35F3 SLC35H1 SLC38A1 SLC38A8 SLC39A10 SLC39A11 SLC41A3 SLC45A1 SLC45A3 SLC46A2 SLC4A1 SLC4A8 SLC6A11 SLC6A19 SLC6A3 SLC71A2 SLC7A8 SLC9C2 SLCO3A1 SLURP1 SMARCE1 SMIM17 SMIM23 SMIM24 SMOC2 SNN SNX16 SNX21 SNX4 SOAT1 SOCS1 SOX13 SOX8 SOX9 SP4 SPATA3 SPATA33 SPI1 SPNS3 SPOPL SPPL2B SPRED2 SPRR2G SPTLC1 SRL SRPRB SRRM4 SRSF3 SRSF5 SRSF7 SSTR5 SSUH2 ST8SIA4 ST8SIA6 STAB2 STAG1 STAP2 STC2 STEAP4 STIM2 STK10 STK24 STK3 STMN2 STMN3 STPG4 STX2 STX3 STX8 SULF2 SULT2B1 SUMO1 SURF1 SURF4 SVIL SYBU SYCE1 SYCE1L SYCP2 SYN3 SYNE3 SYNJ2 SYNPR SYT2 SYT6 TAC4 TACO1 TAF1B TAF4 TAFA2 TAFA5 TASP1 TATDN2 TBC1D1 TBC1D16 TBC1D2 TBCC TBL2 TBX5 TBXAS1 TCEAL7 TCERG1L TCF20 TCL1B TCP11 TDRKH TEAD1 TECPR1 TEDC2 TELO2 TERT TEX10 TEX47 TEX9 TFAP2C TGFA THBS2 THEM5 THOC1 THOC6 THOC7 THY1 TIMM21 TIMM22 TIMM29 TIPARP TJP1 TLE3 TLE4 TLK2 TLR4 TMBIM6 TMC6 TMCO4 TMEM119 TMEM120B TMEM121 TMEM130 TMEM132B TMEM179 TMEM232 TMEM238 TMEM250 TMEM270 TMEM37 TMEM72 TMEM74 TMEM81 TMEM9 TMPRSS2 TMTC2 TNFAIP2 TNFRSF6B TNFRSF8 TNK1 TNRC18 TNS3 TOGARAM2 TOMM40 TOPBP1 TOR1A TOR1AIP2 TOR1B TP53TG3 TP53TG3C TPD52L2 TPO TPPP TPSD1 TPTE TRAPPC12 TRAPPC9 TRIB1 TRIB2 TRIM2 TRIM28 TRIM33 TRIM64C TRIO TRIP11 TRPC7 TRPM2 TRPS1 TRPV3 TRPV4 TSHZ2 TSHZ3 TSLIG3B TSNARE1 TSPAN17 TSPAN2 TSPOAP1 TSPYL5 TTC6 TTC8 TTLL3 TUBB2A TUBB2B TUBB8 TUBGCP3 TWIST2 TYK2 UBE2E2 UBE2I UBE2K UBE2QL1 UCK1 UNC5A UNC93B1 UNCX UPK1B UPP1 URAD URI1 UROC1 USP2 USP29 USP6 UTS2 UTS2R UVSSA UXS1 VAC14 VAMP3 VAPA VAPB VAV2 VCAN VCX VCX3A VCX3B VIP VIPR2 VPS35L VRK1 VSTM2B VSX1 VWA3A VWA5B1 VWC2L WBP4 WDFY2 WDR35 WDR37 WDR4 WDR45B WDR5 WDR59 WDR72 WDR74 WDR75 WDSUB1 WFDC1 WIZ WNT11 WNT7A WSCD1 WTAP WWOX WWP1 XCL1 XXYLT1 XYLT1 XYLT2 YBEY YIF1B YPEL3 YWHAQ YWHAZ ZAN ZAP70 ZAR1L ZBBX ZBED1 ZBED2 ZBP1 ZBTB10 ZBTB20 ZBTB7B ZBTB9 ZC3H10 ZC3H12A ZC3H18 ZC3H6 ZDHHC11 ZDHHC7 ZFAND6 ZFHX3 ZFP36L1 ZFP37 ZFP64 ZFYVE1 ZG16B ZHX2 ZMYND11 ZNF185 ZNF229 ZNF408 ZNF414 ZNF423 ZNF469 ZNF486 ZNF516 ZNF536 ZNF572 ZNF574 ZNF579 ZNF595 ZNF596 ZNF618 ZNF652 ZNF706 ZNF707 ZNF716 ZNF768 ZNF831 ZNF90 ZNF92 ZNRF4 ZPBP ZSWIM4 ZZZ3
